Paper: PMC13814782
Source: Rummagene, which extracts columns of genes from supplementary tables. Genes are given as human symbols even where the study used another organism, and not in the table's order.

Column: mmc1.pdf-3-name
Genes (10): CCL11, CCL3, CSF3, CCL4, FLT3LG, CXCL11, CSF2, CXCL10, CCL19, CXCL9

Column: mmc1.pdf-4-HGF
Genes (17): MMP1, CXCL8, IL17F, IL13, IFNG, IL15, CSF1, IL17A, IL6, IL1B, IL7, IL18, IL27, IL10, IL33, OLR1, IL17C

Column: mmc1.pdf-184-CSF1
Genes (20): IFNG, CSF3, CCL13, TNF, IL17A, CCL4, MMP12, CCL8, IL17C, CXCL12, IL15, CXCL8, LTA, CCL7, IL17F, CXCL11, CCL3, VEGFA, TNFSF12, IL7

Column: mmc1.pdf-187-IL17A
Genes (29): CCL2, CCL13, IL10, IL1B, LTA, CCL8, CCL4, CCL3, TNFSF10, CSF2, MMP1, OSM, IL17F, TNFSF12, CXCL10, IL6, IL13, CXCL11, CCL7, FLT3LG, IL7, IFNG, MMP12, TNF, IL27, CXCL12, EGF, OLR1, TGFA

Column: mmc1.pdf-191-IL17C
Genes (42): TNFSF10, CCL11, CCL3, CCL4, CCL2, MMP1, TSLP, FLT3LG, MMP12, CCL13, CXCL8, VEGFA, CSF1, IL18, IFNG, CCL19, IL17F, TNFSF12, IL27, CXCL10, CXCL12, TGFA, CSF3, EGF, IL15, TNF, HGF, IL1B, IL33, CXCL11, IL7, CSF2, OSM, IL13, CCL7, IL10, CXCL9, IL17A, CCL8, IL6, LTA, OLR1
